Paper: PMC6078363
Source: Rummagene, which extracts columns of genes from supplementary tables. Genes are given as human symbols even where the study used another organism, and not in the table's order.

Column: abc-111-01-0050.nxml--Nearest_gene
Caption: rs7903146 (TCF7L2), rs17782313 (MC4R), rs1801282 (PPARG), rs1884613 (HNF4A), rs8050136 (FTO) and rs1376251 (TAS2R 50)) (**Supplementary Table 1**)  List of the 33 genetic variants previously associated with coronary artery disease risk, used for the development of the genetic risk score in the study population9p21.3CDKN2BGJA4SMAD3MIA3TCF21ADAMTS7ZC3HC1PHACTR1PCSK9LPAKIF6APOE1ZNF259PSRC1MTHFR 677MTHFR 1298PON -108PON 192PON 55MTHFD1LAT1RAGTACEIGF2BP2SLC30A8ADIPOQTCF7L2MC4RPPARGHNF4AFTOTAS2R 50
Genes (26): ACE ADAMTS7 ADIPOQ AGT AGTR1 APOE CDKN2B FTO GJA4 HNF4A IGF2BP2 KIF6 LPA MC4R MIA3 MTHFD1L PCSK9 PHACTR1 PPARG PSRC1 SLC30A8 SMAD3 TCF21 TCF7L2 ZC3HC1 ZPR1
